Gene lists read by software from the paper's tables and supplementary files (Rummagene). Names were converted to human gene symbols, whatever the organism studied; row order is not kept.

Genes (14): BBS9, C12orf57, C2, C3, C4A, C5, C6, C7, C9, NUCLEOLIN, PLAC8, POLR3H, SUPT20H, TBL1XR1
Column: Table1.docx-0-Center

Paper: PMC10264614
